Gene lists read by software from the paper's tables and supplementary files (Rummagene). Names were converted to human gene symbols, whatever the organism studied; row order is not kept.

Genes (412): TIMP1, IGFBP6, SEMA7A, SLC39A10, FBN2, NECTIN2, SERPINE2, PDGFB, ULBP2, MFAP2, SLPI, BGN, EEF1B2, INHBA, FRAS1, LTBP1, GNPTG, VEGFC, FGFBP1, CTSA, PLBD2, PSME2, NID1, EFNA1, GALNT2, GM2A, C1S, HYOU1, HS6ST1, NTNG1, CLSTN3, COX16, IST1, NONO, DSG2, LAMA1, EFNA5, NPC2, TMED7, APP, CDH7, KLK6, MTPN, LAMC2, ATP1B3, BDNF, TWSG1, PTPRG, CNN3, SQSTM1, HEXB, PLAUR, SERPINE1, CHI3L1, NPDC1, CDH11, CLSTN2, PRAP1, FAM20B, TPT1, BMP1, COL12A1, F11R, UGDH, PTGES3, CPD, BTD, ADAM10, IL11, WBP2, CPOX, PTPRF, COL5A1, HINT1, SRGN, CHST14, CST3, BCAM, HSPA13, GXYLT1, CACHD1, LAMB1, CRYAB, CCK, SDC1, SGSH, C1QL1, ADGRG6, SMPD1, TNC, NUCB2, B3GNT2, B2M, RNH1, CTSD, OAF, B4GAT1, SORT1, GPC6, TINAGL1, GNG12, EIF3I, COL4A1, ST3GAL1, COL6A1, PLOD2, PVR, ILF2, SECTM1, IL6ST, DGAT2L6, SDCBP, LAMC1, GNB1, MCAM, PRNP, COL6A2, CRIM1, PTPRK, FUCA1, DBI, MMP14, AHNAK, LDLR, ASPH, LAMA5, TMED4, PSG4, MAPRE1, ADAMTSL1, TGFBI, PLOD1, ERP44, ZNF234, CTSH, ADAMTS3, MRS2, GRN, SF3B4, STC2, PAEP, GPC1, SGCE, CDON, CCL20, SDF4, HLA-B, CTSB, KHDRBS1, APMAP, ARF4, UFM1, CTSS, RMDN3, NRP2, FAM3C, TSKU, ARCN1, SPINT1, IGFBP4, TNFRSF10B, MSLN, AKR1A1, FBLN5, ADAM9, MELTF, PPT1, YBX1, NUCB1, LAMA4, MET, KLK5, SEMA3C, ADAMTS1, SEMA6B, CLIC4, MAN2B1, MASP1, MGAT5, CLU, TOR1B, APLP1, S100A10, MRC2, PTX3, FSTL1, SGTA, NEO1, ROBO1, SLIT3, PPIA, NPPB, MAN2A1, PEA15, TNFRSF6B, PAM, CCT7, ACP5, SPARC, PRELP, DLK2, RAD23B, RDX, PLOD3, DNAJA1, BAIAP2, COL8A1, GRB2, MEX3A, L1CAM, EFEMP1, ATP6AP1, SRPX2, CLEC3A, MAT2A, THBS2, FBN1, ATP6AP2, LTBP4, GAA, GABARAPL2, SSC5D, MMP2, LAYN, PSG2, TIMP2, LOXL2, LSR, TPP1, ITFG1, TCN2, TIMP3, HSPA4, IGFBP3, UCHL1, IGFBP1, HNRNPH3, PSME1, NELL1, GLB1, GNS, FGFR1, PLAT, SHISA5, CLSTN1, MINPP1, U2AF2, CTBS, UXS1, NOMO1, REN, PXDN, HFE, RECK, HSPH1, BPNT2, LCN2, CTSF, HLA-C, BLVRB, GDF15, CADM3, MMP15, BAG3, GDF6, SLITRK6, SEMA5A, EZR, DNAJB11, NOTCH2, ACVR1B, APLP2, C1R, RNASET2, NID2, C1GALT1C1, SLIT1, FUCA2, MATN2, ADM, AMBP, TMED2, HNRNPF, EXT1, MFGE8, CCN2, CDC42, EXT2, IL6, NPEPPS, VTN, EPDR1, DNAJB1, IGFBP2, EFNB1, BTF3, CRISPLD1, QSOX1, SULF1, TMSB4X, CTNNA1, LMAN2, CSTB, SCG2, PSAP, ITM2B, PI3, CCN1, XYLT2, GAS6, SERPING1, CAP1, EDIL3, DKK1, SDCBP2, PTPRS, CROCC, PMEL, MAN1B1, CALU, SDC4, C3, ELOC, CDH2, CLIC1, NEU1, PDIA6, PCMT1, EMILIN2, KLK11, PTPRJ, MSN, DNASE2, B4GALT1, TRABD2A, KIAA0319L, EFEMP2, OLFML2A, TXNDC17, EIF6, DNAJB9, SKP1, COL4A2, CPE, GLG1, LGALS3BP, GALC, ANTXR1, LGMN, NOP56, HEXA, OLR1, CCDC80, ARHGDIA, EPHA2, NRP1, TNFRSF12A, LASP1, VASN, FSTL5, NACA, LRRC15, CSF1, SAA1, PSG1, CUTA, ILF3, PSMB1, ROR1, B4GALT4, LTBP3, SERPINA3, ALCAM, B3GAT3, CNN2, VEGFA, IGSF3, DAG1, CXCL1, AXL, PLCG1, GLA, TMX3, SH3BGRL3, HNRNPAB, TMEM132A, METRNL, ICAM1, GOLM1, VASP, NUTF2, BMP4, LOX, PLXDC2, EPHB4, SULF2, LFNG, CYCS, CFB, HLA-A, CDH4, NUDC, EPHB2, LIPA, OSMR, B4GALT5, LMAN1, RARRES1, MFAP5, CTSL, CYRIB, FSTL3
Column: 41419_2021_4257_MOESM10_ESM.xlsx-Neu-Gene_names
Caption: to identify the secreted factor(s) from the cancer cell lines causing the suppression of IL-**1**  Supplementary table

Paper: PMC8528934
